Source: Rummagene, which extracts columns of genes from supplementary tables. Genes are given as human symbols even where the study used another organism, and not in the table's order.

Genes (7): ATM, FBN2, GLYAT, MPG, QPCT, TBX1, UGT8
Column: phy20001-e00032.pdf-1-Unnamed_1

Genes (6): AGA, ATR, FLVCR2, GGT1, GLYAT, UGT8
Column: phy20001-e00032.pdf-1-Unnamed_2

Genes (5): AGA, ATM, CGA, FLVCR2, TBX1
Column: phy20001-e00032.pdf-1-Unnamed_3

Paper: PMC3831927
